Paper: PMC11436975 (part 3 of 3)
Source: Rummagene, which extracts columns of genes from supplementary tables. Genes are given as human symbols even where the study used another organism, and not in the table's order.

Column: 41598_2024_73003_MOESM5_ESM.xlsx-Table_S3-Unnamed_34
Genes (465): ABCF2 ABTB2 ACACA ACSL4 ADGRA3 AHCY AHI1 AHSA1 AIFM2 AIM2 AK2 AKR1A1 ALCAM ALG3 ALKBH2 ANKRD33B ANKRD34A ANKRD9 ANTKMT AP1S3 ASCL2 ASNS ASPHD2 ASPNAT ATAD3A ATP2A2 AUH B4GALT5 BATF3 BCAT1 BCL2A1 BCL2L1 BCL2L14 BOLA3 BRI3BP BRIX1 BYSL C17orf58 C7orf57 C8orf33 CACYBP CAD CAVIN3 CBS CBX6 CCDC86 CCL20 CCL22 CCL4 CCND1 CCND2 CCT2 CCT5 CCT7 CD274 CD82 CDC25A CDC45 CDC6 CDK6 CENPV CFLAR CHAC2 CIAO1 CISH CLPB CLUH CMSS1 COA7 COL6A3 CPSF2 CSF2 CTTN CTU2 CXCL11 CXCL13 CXCL9 CYCS CYP27B1 DBN1 DCTPP1 DCUN1D5 DDIAS DDIT4 DESI1 DFFA DGAT2 DHCR24 DHX33 DIXDC1 DLK2 DNAJA4 DNAJC11 DNPEP DOT1L DPP3 DUSP2 DUSP4 DUSP5 DUSP6 E2F5 ECE1 ECE2 EEF1E1 EIF2B3 EIF2S1 EIF4E EIF4EBP1 EIF4G1 EIF5A ELL2 EMG1 EPDR1 EVI5 EXO1 EXOSC4 EXOSC5 F5 FABP5 FAM216A FAM241A FARSA FARSB FASLG FASN FEN1 FKBP4 FLT1 FNDC9 FOSL1 FSCN1 FSD1 FUOM G0S2 GAD1 GAL GALE GART GCK GEMIN5 GEMIN6 GFOD1 GINS2 GINS3 GINS4 GJC1 GLB1L2 GLRX2 GNG4 GOSR2 GPAT2 GPN3 GPR87 GPT2 GRAMD2B GRPEL1 GTPBP3 GZMH HILPDA HIVEP3 HK2 HMBS HMGA1 HMGCS1 HNRNPAB HNRNPD HOMER1 HOPX HPDL HSF5 HSP90AA1 HSP90AB1 HSPA4 HSPA5 HSPD1 HSPE1 HUWE1 HYAL2 IER3 IFNG IFRD2 IGFBP4 IL13 IL17D IL17F IL1A IL2 IL23R IL2RA IL3 IL5 IL9 IMP4 IMPDH2 INSM1 IPO4 IPO7 IRF4 IRF8 ITPRIPL2 JMJD4 KCNN4 KIF3B KPNB1 LAPTM4B LETM1 LHFPL6 LIF LIG3 LMNA LONP1 LRFN4 LRP8 LTA MAGOHB MAPK13 MAPKAPK3 MCM10 MCM2 MCM4 MCRIP2 MCUR1 MED27 METTL13 METTL21A MFSD2A MLST8 MRPL12 MRPL17 MRPL24 MRPL3 MRTO4 MSTO1 MTAP MTHFD1 MTHFD2 MYBBP1A MYC MYO1B MYOF NAA10 NABP2 NADK NAMPT NAT10 NAT14 NCLN NCS1 NDFIP2 NDUFAF2 NEFH NETO2 NFIL3 NHS NLE1 NLN NME1 NOC2L NOL6 NOLC1 NOP14 NPM1 NPM3 NR2F6 NSFL1C NT5DC2 NTRK1 NUCLEOLIN NUDC NUDCD1 NUP188 NUP93 ODC1 OGFOD1 ORC1 PAICS PCCB PCK2 PDCD2L PDGFA PDXK PEMT PES1 PFAS PFDN2 PFKP PGAM1 PGAM5 PGK1 PHB1 PHGDH PHKA1 PHLDA1 PHLDA2 PIM3 PLAGL2 PNP PNPO PNPT1 POFUT1 POLA2 POLD2 POLE2 POLR1G POLR2D POLR2E POLR2H POLR3G POLR3H POLR3K PPAT PPIF PPP1R14B PRDX4 PRELID3B PREPL PRMT1 PRMT3 PRMT5 PRPF19 PSMB5 PSMD1 PSMD12 PSMD13 PSMD2 PSME3 PTGFRN PTPN11 PTRH1 PUS7 PWP2 PYCR1 QDPR QNG1 RABEPK RAD18 RANGAP1 RBFOX2 RBM19 RBPJ RCC1 RECQL4 RFC2 RFC3 RGS16 RIOX2 RPL22L1 RPP25 RRM2 RRP1 RRP12 RRP7A RRP9 RUVBL1 RUVBL2 SAP30 SAV1 SCARB1 SCCPDH SCD SDC4 SDF2L1 SELENOI SEMA7A SERPINH1 SETBP1 SFXN1 SFXN4 SGPL1 SIGMAR1 SLC19A1 SLC1A5 SLC25A10 SLC25A11 SLC25A19 SLC27A2 SLC27A4 SLC29A1 SLC31A1 SLC38A10 SLC38A5 SLC39A14 SLC39A3 SLC39A4 SLC43A3 SLC6A6 SLC7A1 SLC7A5 SLC9A7 SLIRP SLX9 SMARCA4 SMS SNX5 SORD SPHK1 SPOUT1 SPR SRM SRPRB STC2 STIP1 STOML2 STRIP2 SURF4 SUV39H2 SYNGR2 TAF1A TBL3 TEDC2 TFRC TIAM2 TIMM50 TIPIN TLCD1 TMEM147 TMEM273 TNFRSF18 TNFRSF21 TNFRSF4 TNFRSF8 TNFRSF9 TNFSF11 TOMM22 TOMM40 TPI1 TRAF1 TRAP1 TRIB3 TRIP6 TRMT1 TSR1 TTLL12 TTLL4 TUBG1 TUFM UBE2M UBE2T UCHL5 UNG UTP11 UTP14A VARS1 VCP VDAC1 VDR VEGFA VWCE WARS1 WDR12 WDR18 WDR4 WDR5 YBX1 YBX3 YIF1A YKT6 YRDC YWHAE YWHAG ZBED2 ZBTB32 ZMYND19 ZNRD2 ZNRF1

Column: 41598_2024_73003_MOESM5_ESM.xlsx-Table_S3-Unnamed_39
Genes (11): CYCS DFFA GINS2 GPR87 HSP90AA1 POLR3G PSMD2 PTPN11 SAP30 SLC25A19 SRM

Column: 41598_2024_73003_MOESM6_ESM.xlsx-Table_S5-Potential_New_T_cell_activation_molecules_and_suppl_references_describiing_some_functions_for_those_candidates
Genes (23): ABCF1 ACVR1C ANAPC1 ARL1 CD53 EPB41L5 FBLN7 HBZ IGSF6 IL4R IL6ST MDM4 NHLRC2 PIN1 PLAGL2 PODXL2 RHO RND3 RPUSD4 SCUBE2 SH3GLB1 SYT10 TM7SF2

Column: 41598_2024_73003_MOESM6_ESM.xlsx-Table_S5-Unnamed_2
Genes (22): ABCF1 ACVR1C ARL1 CD53 EPB41L5 FBLN7 GSTM2 HBZ IGSF6 IL4R IL6ST MDM4 NHLRC2 PIN1 PLAGL2 PODXL2 RHO RND3 SCUBE2 SH3GLB1 SYT10 TM7SF2
